Paper: PMC8024915 (part 3 of 3)
Source: Rummagene, which extracts columns of genes from supplementary tables. Genes are given as human symbols even where the study used another organism, and not in the table's order.

Column: mmc5.xlsx-Supplement_Table_4-Table_S4_List_of_DEGs_identified_in_three_progenitor_populations
Genes (626): A2M, ABCA13, ABCA6, ABCA8, ADGRV1, ADH1C, ADIRF, ADM, ADSS2, AGR2, AGR3, AK7, AK9, AKAP14, AKAP9, AKR1C3, ALCAM, ALDH1A1, ALDH3B1, ALOX15, AMD1, ANKRD37, ANKRD66, ANKUB1, ANXA1, ANXA2, AP1S2, APOE, AQP3, AQP5, ARC, AREG, ARFGEF3, ARHGAP18, ARL3, ARL4A, ARMC3, ASPH, ASPNAT, ASTN2, ATF3, ATF7IP2, ATN1, ATP1A2, ATP1B1, ATP1B2, ATP1B3, ATP5IF1, ATP5ME, B2M, B3GNT5, B3GNT7, BEX1, BEX3, BHLHE40, BPIFA1, BPIFB1, BST2, BTG2, BTG3, C11orf97, C12orf75, C16orf89, C1R, C1S, C22orf15, C6orf118, C7orf57, CA12, CABCOCO1, CADM1, CALM1, CALY, CAPN13, CAPS, CAPSL, CARS1, CAST, CATSPERD, CC2D2A, CCDC146, CCDC17, CCDC170, CCDC190, CCDC191, CCDC33, CCDC74A, CCDC78, CD164, CD24, CD55, CD9, CDC42, CDHR3, CDHR4, CDS1, CEACAM6, CEBPB, CEP126, CES1, CETN2, CFAP126, CFAP144, CFAP157, CFAP184, CFAP210, CFAP221, CFAP251, CFAP263, CFAP276, CFAP299, CFAP300, CFAP43, CFAP44, CFAP45, CFAP52, CFAP53, CFAP57, CFAP70, CFAP73, CFAP90, CFAP95, CFD, CHGB, CHI3L1, CHL1, CHMP1B, CHST9, CIB1, CIBAR2, CIMAP1B, CIMAP3, CIMIP1, CIMIP2B, CIRBP, CITED1, CLDN3, CLDN4, CLDN7, CLIC1, CLIC6, CLINT1, CLMN, CLU, CLXN, COL11A1, COL1A2, COL25A1, COL8A1, CP, CPE, CRABP2, CRYAB, CSAD, CSPP1, CST3, CTSS, CTXN1, CXCL1, CXCL14, CXCL17, CXCL2, CXCL3, CXCL8, CYB5A, CYP1B1, CYP4B1, DAW1, DCDC2B, DDX5, DEGS2, DHRS9, DLK1, DNAAF1, DNAAF4, DNAAF6, DNAH10, DNAH11, DNAH12, DNAH3, DNAH5, DNAH6, DNAH7, DNAH9, DNAI3, DNAI4, DNAI7, DNAJA4, DNALI1, DNPH1, DPCD, DPY30, DRC1, DRC12, DRC2, DRC3, DRC8, DRC9, DSP, DTHD1, DUSP1, DYDC2, DYNC2H1, DYNLL1, DYNLRB2, DYNLT1, DYNLT4, DYNLT5, DZIP3, ECRG4, EDN3, EEF1A2, EFCAB10, EFHC1, EHF, ELF3, ENKUR, EPB41L2, EPHB6, ERBB4, ERICH3, ERICH5, ETS2, EXPH5, EZR, FABP6, FABP7, FAM107A, FAM107B, FAM174A, FAM20A, FAM216B, FAM229B, FAM3D, FAM81B, FANK1, FAT3, FBXO2, FBXO21, FGFR1, FHAD1, FLNA, FN1, FOXA1, FOXJ1, FRZB, FXYD1, FXYD3, FXYD5, FZD5, GABRE, GABRP, GAL, GAS6, GCLM, GDF15, GGT5, GH1, GLIS3, GMPR, GNAS, GON7, GPC3, GPC6, GPHA2, GPM6B, GPRC5A, GRIK3, GSTA1, GSTP1, H2AZ1, H4C3, HBB, HIPK1, HLA-A, HLA-B, HMCN1, HNRNPF, HOATZ, HS3ST1, HS3ST6, HSP90AA1, HSPA2, HSPH1, HYDIN, ID4, IER3, IFI27, IFITM2, IFITM3, IFT172, IFT22, IFT25, IFT27, IFT38, IFT43, IFT54, IFT57, IFTAP, IGFBP2, IGFBP5, IGFBP6, IGSF1, IK, IL1R1, IQUB, ITGB8, ITM2B, KANK1, KIF21A, KIF9, KLF3, KLF4, KLF5, KLF6, KRT17, KRT18, KRT19, KRT7, KRT8, LAMA2, LAMA4, LAMB2, LCN2, LDLRAD1, LEFTY2, LGALS1, LGALS3, LGI1, LHFPL6, LHX2, LHX3, LMNA, LMO2, LMO3, LMO7, LRP11, LRRC10B, LRRC23, LRRC46, LRRFIP1, LRRIQ1, LUC7L3, LY6E, LY6H, LYPD1, LYPD2, MAP1B, MAP2, MAP3K19, MAP3K5, MAPK4, MARCKSL1, MBIP, MDK, MEF2C, METTL27, MGLL, MGP, MGST1, MIA, MLF1, MNS1, MORN2, MORN5, MRPS31, MS4A8, MSI2, MSLN, MSMB, MSX1, MT-ATP8, MT-ND3, MUC1, MUC15, MUC16, MUC4, MUC5AC, MUC5B, MYO16, NCOA7, NDUFB1, NDUFC2, NEK10, NEK5, NENF, NET1, NHERF1, NHS, NICOL1, NKX2-1, NLGN4X, NLRP1, NME4, NME5, NNAT, NOVA1, NPC2, NPHP1, NPNT, NQO1, NR4A1, NR4A2, NRBP2, NSG1, NTRK2, NTS, NUCB2, NUDC, NWD1, ODAD2, ODAD4, ODF2L, OMG, OSCP1, OTOS, PAM, PAPLN, PCDH15, PCDH9, PCSK1, PCSK1N, PDCD4, PDLIM1, PDLIM5, PEBP1, PEG10, PER2, PERP, PIERCE1, PIGR, PIM3, PLAC8, PLCG2, PLCL1, PLD3, PLEKHS1, PNISR, POLR2F, POLR2L, POMC, POU2AF1, PPDPF, PPIL6, PPP1CB, PPP1R14C, PPP1R15A, PPP1R42, PPP2R2B, PRDX1, PRDX2, PRDX4, PRDX5, PRL, PROM1, PRR29, PRSS23, PSCA, PSENEN, PTMA, PTN, PTPRT, RAB11FIP1, RARRES1, RARRES2, RASD1, RAX, RDH10, RFX3, RGCC, RGS2, RGS22, RGS4, RNF145, ROPN1L, RP1, RPL26, RPL37, RPL37A, RPS10, RPS21, RPS27, RPS29, RRAD, RSPH1, RSPH4A, RSPH9, RUVBL1, RUVBL2, S100A1, S100A10, S100A11, S100A2, S100A4, S100A6, S100P, SAXO2, SCG2, SCG5, SCGB1A1, SCGB2A1, SCGB3A1, SCN1A, SELENOM, SERPINB1, SERPINB3, SERPINI1, SIX3, SLC1A3, SLC26A2, SLC27A2, SLC27A6, SLC44A4, SLC5A3, SLC6A14, SLC9A6, SLCO1C1, SLFN13, SLIT2, SLITRK1, SLPI, SMIM22, SMS, SNTN, SON, SORD, SOSTDC1, SPA17, SPAG1, SPAG16, SPAG17, SPAG6, SPARC, SPARCL1, SPATA17, SPATA18, SPATA6, SPATS2L, SPEF2, SPINT2, SPMIP6, SPRY1, SREBF1, SRI, SSR4, ST3GAL5, ST3GAL6, ST6GALNAC1, STMN1, STMND1, STOM, STOML3, SYNM, TACSTD2, TAGLN3, TAX1BP1, TBX19, TBX3, TC2N, TCEAL9, TCF4, TEKT1, TEKT2, TESC, TEX26, TFF3, THBS1, TIMP1, TIMP3, TIPE1, TMC5, TMEM123, TMEM190, TMEM213, TMEM231, TMEM232, TMEM47, TMEM59, TMF1, TMOD1, TMSB4X, TNFAIP3, TNFSF10, TNNT1, TOB1, TOMM7, TPM1, TPPP3, TRIP13, TSC22D4, TSPAN1, TSPAN19, TSPAN6, TUBA1A, TUBA4B, TUBB2B, TUBB4B, TXN, UBE2H, UBXN10, UFC1, UGT2A1, UPP1, UQCC5, USH1C, VAMP2, VAMP8, VEPH1, VGF, VIM, VIPR2, VMO1, VMP1, VWA3B, WDR38, WDR54, WFDC2, WIF1, WSB1, XBP1, YBX3, ZBBX, ZC2HC1A, ZDHHC9, ZMYND10, ZRANB2

Column: mmc2.xls-sampleList-Unnamed_1
Genes (8): CD2, CD4, CD5, CD6, CD7, CD8A, CD9, MME
